Source: Rummagene, which extracts columns of genes from supplementary tables. Genes are given as human symbols even where the study used another organism, and not in the table's order.

Genes (14): FZD10 FTO YTHDC1 WTAP IGF2BP1 IGF2BP3 METTL14 ALKBH5 WNT5A IGF2BP2 YTHDF1 GAPDH YTHDF2 METTL3
Column: ADVS-9999-e76820-s001.docx-3-Gene; ADVS-13-e76820-s001.docx-3-Gene

Paper: PMC13403720
